Gene lists read by software from the paper's tables and supplementary files (Rummagene). Names were converted to human gene symbols, whatever the organism studied; row order is not kept.

Genes (9): KIT, APOA1, PCK1, PDGFRA, ROR1, APOA4, FABP1, EPHA4, NTRK2
Column: ab-23-0423.nxml-Table_2-Gene

Genes (8): APOA1, APOA4, PCK1, ANXA13, MAMDC2, NTRK2, KIT, INHBE
Column: ab-23-0423.nxml-Table_3-Gene_symbol

Paper: PMC11222861
